Paper: PMC12069280
Gene lists read by software from the paper's tables and supplementary files (Rummagene). Names were converted to human gene symbols, whatever the organism studied; row order is not kept.

Column: fcvm-12-1542653.nxml-Table_3-Gene; Datasheet1.docx-2-Gene
Genes (6): DMD, FLNC, TTN, MYH7, RBM20, LMNA
